Paper: PMC9127746
Source: Rummagene, which extracts columns of genes from supplementary tables. Genes are given as human symbols even where the study used another organism, and not in the table's order.

Column: v1.xml-TABLE_1-Gene_symbol
Genes (7): ADAM12, ENPP1, F13A1, NCKAP1L, PDE4DIP, PLEK, PPBP
